Paper: PMC12333040
Gene lists read by software from the paper's tables and supplementary files (Rummagene). Names were converted to human gene symbols, whatever the organism studied; row order is not kept.

Column: IRNF_47_2536729.nxml-Table_1-Gene
Genes (6): ATP6V0A4, ATP6V1B1, ATP6V1C2, FOXI1, SLC4A1, WDR72
